Paper: PMC7312225
Gene lists read by software from the paper's tables and supplementary files (Rummagene). Names were converted to human gene symbols, whatever the organism studied; row order is not kept.

Column: ciz785.nxml--Gene
Caption: between the TST converters and nonconverters, we also performed filtered analysis of adults only (**Table 4**)  Differentially Expressed Genes in the Tuberculin Skin Test Group Aged ≥18 YearsCXCL10MTRNR2L1LILRB2HNMTEEF1A1P5ADAMTS1HLA-DQB1SRGAP3HOPXCD22CLIC2RP11-394B2.5FAM26FCCDC114GSKIPMRPS35RP11-374P20.4LCN2AC020951.1KIF19
Genes (15): CXCL10 HOPX CALHM6 LILRB2 HNMT ODAD1 CD22 ADAMTS1 MRPS35 KIF19 SRGAP3 HLA-DQB1 GSKIP LCN2 CLIC2
